Paper: PMC11942495
Gene lists read by software from the paper's tables and supplementary files (Rummagene). Names were converted to human gene symbols, whatever the organism studied; row order is not kept.

Column: ijms-26-02516.nxml-Table_2-Gene; ijms-26-02516.nxml-Table_3-Gene
Genes (9): APC AR BCL2 CD44 CDH1 ESR1 ESR2 RASSF1 ZEB1
